Paper: PMC7917212
Gene lists read by software from the paper's tables and supplementary files (Rummagene). Names were converted to human gene symbols, whatever the organism studied; row order is not kept.

Column: fbioe-09-632440.nxml--Unnamed_0
Caption: were expressed, whereas hematoendothelial markers, such as CD14, CD34, and CD45, were not present (**Table 2**)  Immunophenotype of CCs, BMSCs, and ASCs as a percentage of marker positivityCD14CD34CD45CD44CD73CD90CD105
Genes (6): NT5E, PTPRC, THY1, CD44, CD14, CD34
